Paper: PMC10544910
Gene lists read by software from the paper's tables and supplementary files (Rummagene). Names were converted to human gene symbols, whatever the organism studied; row order is not kept.

Column: Table1.DOCX-1-Protein_receptor
Caption: Click here for additional data file
Genes (13): AKT1, BAK1, BAX, BCL2, CASP3, CCND1, CCNE1, CDKN1A, IGF1, NFKB1, NFKBIA, PTEN, TNF
